Gene lists read by software from the paper's tables and supplementary files (Rummagene). Names were converted to human gene symbols, whatever the organism studied; row order is not kept.

Genes (5): PPP1CB, HR, UPP1, HP, UCK2
Column: fpls-15-1399718.nxml-Table_1-State_code

Paper: PMC11263087
